Paper: PMC5056720
Gene lists read by software from the paper's tables and supplementary files (Rummagene). Names were converted to human gene symbols, whatever the organism studied; row order is not kept.

Column: pone.0164535.s001.xlsx-AR-Kernel_genes-Gene_Symbol
Caption: found as AR Rank 1 TGs in the ORTI database forming the kernel set (**S1 File**)  List of kernel set TGs and DE genes with KSC p-value < 0.05 (i.e., potential novel TGs) in AR and SREBF1 case studies.(XLSX)  Click here for additional data file
Genes (30): LHB FKBP5 SLC22A2 F9 SCAP SRD5A2 PGC DBI CA3 AVP CRISP1 PFKFB1 KLK2 RUNX2 CGA SCGB2A2 RARA KLK3 IGF1 CDC6 SCGB1D2 PMEPA1 CRISP3 SORD CDH2 IGFBP5 C1orf116 SCNN1A CAV1 CFLAR

Column: pone.0164535.s001.xlsx-AR-DE_genes_with_KSC_p-val_05-Gene_Symbol
Genes (143): NTAQ1 MBOAT2 AKAP12 KRT8 TARP PDZRN3 NDRG1 MPHOSPH9 PGC LRCH4 DLX2 SPATA2 SLC15A2 KLHL36 GNMT SAR1A TNFAIP3 PLA2G5 WIPI1 RAD54B FZD5 SLC2A3 PDLIM5 DNAJB9 UAP1 ACOX3 TRIM36 HPGD PCTP FGFR3 PMEPA1 NNMT MME FADS1 ACAD8 SNAI2 RAB27A HMGCS1 TRIM48 ZBTB44 FMO5 FADS2 NFIB ANKZF1 WHRN NKX3-1 WIPF1 NR2F6 SEC24D CGA IDI1 OAZ3 CENPN CDKL2 DBI STEAP4 HSPA2 TMPRSS2 CYTH1 RAB4A LIFR MLPH AQP3 DAPK1 MNMIP1 EAF2 KCNMA1 PACS1 TNFRSF10B PTGER4 BICD2 APPBP2 RALY SLC26A3 SPDEF RAB3B SOCS2 ARSD TPD52 LPAR3 NAT1 CTNNA2 LAT2 ATAD2 NBL1 KLK15 H2BC21 CAMKK2 VLDLR ZBTB10 GLB1L2 TUBA3D AGR2 KCTD3 MTMR2 TIPARP HMGXB3 ACSM1 IGF1R IGF1 PTPRM MT1F PAK1IP1 KLK3 PTPRN2 KLK2 CD40 SORD EPN2 CLDN8 FBXW2 CHST2 LRRFIP2 NCAPD3 INSIG1 ABHD2 CDC25A SCAP MICAL1 PICALM FKBP5 CBLL1 HYDIN STK39 GNAL SCD PER1 CYB5A SLC16A6 FGF17 ACSL3 STK17B CDK3 MYBPC1 LDLR SLC6A3 SGK1 MERTK MAK CNR1 INPP4B WWC1 ORM1

Column: pone.0164535.s001.xlsx-SEREBF1-Kernel_genes-Gene_Symbol
Genes (11): PIK3R3 ME1 G6PD FADS1 ACLY PCYT2 SCD FDPS THRSP STAR HMOX1

Column: pone.0164535.s001.xlsx-SREBF1-_DE_genes_with_p-val_05-Gene_Symbol
Genes (50): TREX1 NUP214 PLTP ECI1 GALNT16 MEF2C MICB NANS SPAG4 LSS APOC1 ACYP2 TESK2 CHST1 ZFP28 SLC2A6 PAICS HYAL3 PCSK9 RIT1 NAP1L5 STARD4 ST7 CLIC3 MRPS2 ITIH1 CCL26 FOXD1 TLE1 ATOSB MOSPD2 CDHR1 SCHIP1 TAF12 PHLDA2 NINJ1 TF TST DAB2IP MYBPC2 RCOR2 AFG3L2 CAST MVD UBTD1 BRD2 CCNG1 DLAT SEC61A2 PFKFB4
